Gene lists read by software from the paper's tables and supplementary files (Rummagene). Names were converted to human gene symbols, whatever the organism studied; row order is not kept.

Genes (18): BLZF1, CDH1, CDH10, COX19, ECSIT, EME1, EXOC2, FOS, GABPA, NR2C1, PCNX3, SCAP, SLC25A44, SNRPE, TAF1A, TNFAIP1, VPS72, ZNF333
Column: 1471-2164-11-689-S2.XLS-Sheet1-Additional_file_2
Caption: different blood cells and found that TR4 bound to the CD36 promoter in macrophages [**2**]  Additional file 2Primer sequences for standard and qPCR validation of TR4 ChIP samples  Click here for file

Paper: PMC3019231
